Source: Rummagene, which extracts columns of genes from supplementary tables. Genes are given as human symbols even where the study used another organism, and not in the table's order.

Genes (9): BPIFC, GABRG2, H4C13, NR0B1, PAX5, PLAC8, RSPO3, RTL3, SLC17A2
Column: 41598_2022_Article_7628.nxml--Gene
Caption: types that were found to have negative LASSO regression coefficient computed by miRDriver (Table **11**)  miRNA targets with negative LASSO coefficient in different cancer typesCOL1A1CYSLTR2ETV4ISXKCNJ5NTRK1OLIG2

Genes (7): COL1A1, CYSLTR2, ETV4, ISX, KCNJ5, NTRK1, OLIG2
Column: 41598_2022_Article_7628.nxml--Target

Genes (181): AADACL2, ABCA8, ACKR1, ACOX2, ACSM2A, ADAM7, ADH1A, ADH1B, ARHGAP36, ARHGDIG, B3GALT2, BEND4, BTBD17, BTG2, BTNL3, C10orf62, C10orf71, C10orf90, C11orf86, C1QL2, C2CD4C, CA12, CABCOCO1, CAPN8, CBLC, CCDC60, CCER1, CCK, CCKAR, CCL18, CFAP43, CHCT1, CHP2, CIMIP1, CLEC6A, CLIC6, CNR2, COX8C, CPA1, CRIPTO, CYP4F8, DDI1, DHRS7C, DQX1, DRD1, EGR3, EML5, FABP4, FAM181B, FAM3B, FAM81B, FBXL7, FCER1A, FCGBP, FER1L6, FGF5, GFY, GLDC, GPR142, GPX6, GSTM5, GUCA2A, H1-4, H2AC11, H2AC21, H2BC3, H3C1, H3C4, H3C8, HBM, HNF1B, HOXD11, HSD17B13, HTR5A, IFNL4, IGDCC3, IGFN1, IL13RA2, JAKMIP1, KCNE4, KCNH5, KCNJ11, KLHL1, KLHL33, KPRP, KREMEN2, KRT4, LAMB4, LCE1A, LCE1E, LEFTY1, LHX9, LIN28A, LRRC53, LYPD4, MAGED1, MB, MEX3A, MMP1, MMRN1, MRGPRD, MUC1, MYF6, NAA11, NAT1, NAT8, NHERF4, NOL4, NOSTRIN, NR0B2, NTRK2, NUGGC, OR10H5, ORM1, PABPC5, PALM2AKAP2, PCP4L1, PDZRN3, PDZRN4, PGC, PHYHD1, PLA2G1B, PNLIP, PPY, PROP1, PRSS1, PRSS2, PTH, PURG, RAMP1, RANBP3L, RERG, RIMS1, RIPPLY2, RNF186, RS1, RSPH6A, RTL1, S100P, SACK1A, SCD, SCN2B, SCN5A, SCN7A, SERPINA1, SLC17A2, SLC22A10, SLC5A8, SLC7A3, SLC7A9, SLITRK3, SMCO1, SMOC1, SOHLH1, SPIB, SPPL2C, SPRR2A, SPRR2D, SPRR4, SSMEM1, SSTR2, STMND1, TAS2R30, TBX1, TBXT, TEX101, TINCR, TMC4, TMEM196, TMEM212, TMEM238L, TMPRSS15, TNXB, TRIM58, VSTM1, WFDC8, WNK4, WNT8A, XKR7, ZNF280A, ZNF804B
Column: 41598_2022_7628_MOESM7_ESM.xlsx-Oncoscore-Unnamed_1
Caption: entire list of high-degree genes with OncoScore frequencies has been provided in Supplemental Table **S7**  Supplementary Information 7

Paper: PMC8904490
